Paper: PMC9212771
Gene lists read by software from the paper's tables and supplementary files (Rummagene). Names were converted to human gene symbols, whatever the organism studied; row order is not kept.

Column: main.pdf-9-Hub_gene; main.nxml--Hub_gene
Caption: in COVID-19 and other viral infections, we categorized them into pro- and anti-viral genes (**Table 5**)  Literature review results. This table shows the results of literature review on hub proteins of network and upstream protein of COVID-19 pathway in terms of their contribution to viral infection. Based on our hypothesis, the proposed drug must be capable of inhibiting pro-viral or inflammatory proteins and not the anti-viral onesProteins not to be inhibitedIRF1IRF9STAT1OASLOAS1OAS2OAS3MX1MX2RSAD2TRIM21TRIM25ISG15PMLIFIT2IFIT3DDX58HERC5GBP1EIF2AK2DTX3LIFNB1NEDD4LTLR3CSF2CD44IFIH1SMAD3ANXA1NFKBIASOCS3Proteins to be inhibitedADARHBEGFMMP9USP18STAT3JUNFOSIRF2ICAM1IFI35CASP1
Genes (44): ANXA1 B2M CD44 CXCL1 CXCL10 CXCL2 CXCL8 DTX3L EGR1 FOS GBP1 HERC5 HLA-B ICAM1 IFI35 IFIH1 IFIT2 IFIT3 IFNB1 IL1B IRF1 IRF2 IRF9 ISG15 JAK2 JUN MMP9 MX1 MX2 NEDD4L NFKBIA OAS1 OAS2 OAS3 OASL PML RIGI RSAD2 SMAD3 SOCS3 STAT1 TRIM21 TRIM25 USP18

Column: main.nxml--Gene
Genes (20): CSF2 CXCL1 CXCL10 CXCL11 CXCL2 CXCL8 HBEGF HELZ2 IFI44L INHBA KYNU LIF OAS1 OAS2 OAS3 RSAD2 S100A9 SAA2 TNFSF14 XAF1

Column: main.nxml--Upstream_protein
Genes (5): CASP1 HBEGF ISG15 STAT3 TLR3

Column: main.nxml--Protein
Genes (42): ADAR ANXA1 CASP1 CD44 CSF2 DTX3L EIF2AK2 FOS GBP1 HBEGF HERC5 ICAM1 IFI35 IFIH1 IFIT2 IFIT3 IFNB1 IRF1 IRF2 IRF9 ISG15 JUN MMP9 MX1 MX2 NEDD4L NFKBIA OAS1 OAS2 OAS3 OASL PML RIGI RSAD2 SMAD3 SOCS3 STAT1 STAT3 TLR3 TRIM21 TRIM25 USP18
